Paper: PMC8449880
Gene lists read by software from the paper's tables and supplementary files (Rummagene). Names were converted to human gene symbols, whatever the organism studied; row order is not kept.

Column: 12859_2021_4358_MOESM5_ESM.xlsx-Human_Protein_Kinase_List-Protein; 12859_2021_4358_MOESM4_ESM.xlsx-AS-Unnamed_3
Caption: based on a broader mapping of human kinome composition performed recently [19]. We collected **5**  Additional file 5. Human protein kinase list
Genes (542): FAM20B, GUCY2C, BLK, PRAG1, PIP4K2A, TGFBR2, MAPK13, IP6K2, SELENOO, CIT, ROCK1, FLT3, CDK6, PBK, ABL1, STK40, CDK3, EPHB6, WNK1, LIMK2, KSR1, TXK, MARK2, PIKFYVE, PIM1, ACVR2B, RSKR, STK25, ITPKB, MAP3K11, ADCK1, PTK7, RPS6KA1, SRPK1, ALPK3, RPS6KB1, CAMK1, GRK6, EIF2AK1, MAST3, BMPR1B, ERBB4, CSNK1A1L, CLK3, MOS, AURKB, NPR2, BMPR1A, NRK, STK4, MAPK3, CDK4, ACVR1B, ACAD10, LATS2, STK39, TTK, EPHA10, FGFR2, ALPK2, PIP4K2B, GAK, TRPM6, YES1, CAMK1G, TAOK1, AURKA, ROR2, TBCK, MOK, SRPK3, IP6K3, MAPKAPK2, PRKCI, SCYL2, MAP2K4, PIK3CA, STK26, CAMK4, TYRO3, SRC, CDK9, SRPK2, TRIB3, PRKCZ, CDKL5, LMTK1, TAOK2, STK16, ROS1, RPS6KA2, SCYL1, TAOK3, JAK3, BUB1B, TRIO, TESK1, DDR1, KDR, EIF2AK4, LYN, ROR1, CDK16, PRKCE, CDC42BPG, PLK5, AKT1, BMX, MET, PRKAA2, RIOK2, TRRAP, ERBB2, MUSK, EPHA2, PINK1, MAP3K21, PIM3, ERN2, WEE1, CDK10, NEK9, AKT2, NEK3, ACVR1, TEC, STYK1, TNIK, EPHA5, MAPK10, EGFR, SRMS, STRADA, PIM2, GRK2, MKNK1, NRBP1, STK31, SCYL3, CDK2, PRKCH, JAK2, SIK1, PTK2B, CSNK1G3, CDK8, ADCK5, FAM20C, VRK2, MAP4K3, STK38, MASTL, CAMK1D, DAPK2, STK35, TSSK1B, PDPK1, TEX14, RPS6KA6, CDK1, GRK7, FER, AXL, ACVR2A, NEK8, CAMKK1, FN3K, PRKCA, ROCK2, MAST4, MARK1, TNK1, CLK1, CAMKK2, TESK2, MST1R, EIF2AK2, PAK1, NEK7, AKT3, NTRK2, PKN3, STK10, PIK3CB, CDKL4, UHMK1, DYRK1B, ULK2, CSNK1G2, NTRK3, STK17A, NEK4, TIE1, TTBK1, CILK1, KALRN, EPHA3, PTK2, TRIB1, CDK11A, PRKAA1, SBK3, MAP2K3, SGK2, ERBB3, BTK, SGK3, ADCK2, LRRK1, MAP3K19, CASK, MAP3K14, MYLK4, CDC42BPB, ACVR1C, TRPM7, PIP5KL1, PAN3, MLKL, PRKG2, PAK6, PDIK1L, CHKB, PRKACB, MAP4K5, TGFBR1, RIPK3, CAMKV, SLK, PIK3CG, MAP3K9, LATS1, PRKCD, PKN1, STK32B, WNK3, TRIB2, RPS6KB2, DYRK3, CSNK2A3, CDC7, FYN, PIP5K1C, MAP3K10, AAK1, SIK2, ETNK2, PHKG2, MAST2, MAP3K12, LIMK1, PRKCQ, CDKL3, TLK1, CDK7, SBK2, PASK, COQ8B, NUAK2, GRK1, CDK11B, FRK, PSKH2, EPHB3, CAMK2D, PLK4, MARK4, STK32A, ETNK1, MAP3K20, EPHA6, MAK, LMTK2, AURKC, TNNI3K, WEE2, ANKK1, MAPK8, PKN2, FAM20A, STK33, PRP4K, MAP2K2, TSSK6, GRK4, MATK, STK24, PKDCC, STK11, ULK3, MTOR, DYRK1A, MYLK, ZAP70, PI4K2A, PIP5K1A, ULK4, PIP5K1B, POMK, RIOK3, ITPKC, CHEK1, MAP2K6, PI4KA, INSRR, SNRK, DYRK4, PRKACA, CSNK2A2, CDC42BPA, BUB1, RIPK2, IPPK, EPHB2, PRKG1, IGF1R, CSNK1A1, RPS6KL1, RNASEL, MAPKAPK3, MAP3K4, CSNK1G1, PLK1, MAPKAPK5, TTBK2, MAP3K5, CDK17, FES, MAP2K7, STK36, PRKCG, RIPK4, CDK13, NIM1K, ITPKA, DCLK3, FLT1, MAPK1, PIK3CD, MAP4K2, GSK3B, IRAK3, FGFR3, CDKL1, PIK3R4, PIK3C3, MAP3K15, CSNK1E, CHUK, MAPK4, HASPIN, RPS6KA4, STRADB, GSK3A, RIOK1, CLK4, CDK18, DAPK3, MAPK14, MAP3K8, NTRK1, MAP4K1, HYKK, LCK, OBSCN, LRRK2, IRAK2, BMP2K, HUNK, PHKG1, IPMK, PRKD3, CAMK2B, PLK3, CLK2, CHKA, CAMK2A, NEK10, PAK4, CDK12, IRAK1, PRKX, MYO3B, MAPK12, ULK1, MAP3K3, ABL2, MAP3K13, TLK2, STK3, EPHA8, PRKD1, TP53RK, PKMYT1, PIK3C2B, MYO3A, FGFR1, CDK20, MERTK, RPS6KC1, NEK6, KSR2, EIF2AK3, CDKL2, GUCY2F, RPS6KA3, PIP4K2C, PRKD2, DDR2, MAPK7, TBK1, BMPR2, HCK, TTN, BRAF, STK17B, KIT, MAST1, ERN1, EPHB4, DCLK1, MAP3K7, VRK3, CDK15, MINK1, EEF2K, COQ8A, ATR, PAK5, WNK2, WNK4, RPS6KA5, HIPK4, ITK, FGR, NEK5, PNCK, INSR, DCLK2, DMPK, LMTK3, CDK14, PDGFRA, ACAD11, PI4KB, CHEK2, EPHA1, FLT4, LTK, MKNK2, TYK2, DAPK1, MYLK2, MAP3K6, PSKH1, GRK3, IRAK4, SMG1, DSTYK, MAPK9, CDK5, FN3KRP, ILK, STKLD1, STK32C, BRSK2, SBK1, SYK, GRK5, MAP4K4, NUAK1, RAF1, PI4K2B, IKBKB, CDK19, PXK, PEAK1, STK38L, SPEG, PEAK3, CSNK1D, NRBP2, RIPK1, OXSR1, TSSK3, ARAF, MAP3K2, HIPK1, BRSK1, MAPK6, MAP3K1, ATM, CSK, TEK, RET, PIK3C2G, HIPK2, GUCY2D, MAPK11, NPR1, TNK2, IP6K1, NEK2, NLK, NEK11, IKBKE, RYK, JAK1, HIPK3, CSNK2A1, PTK6, PLK2, ALPK1, NEK1, SGK1, ALK, DYRK2, ACVRL1, PRKACG, MAPK15, CAMK2G, AMHR2, EPHA4, MAP2K5, EPHA7, CSF1R, PAK3, TSSK2, MAP2K1, TSSK4, FGFR4, EPHB1, PRKCB, PDGFRB, MARK3, SIK3, PAK2, MYLK3, PIK3C2A, VRK1, PRKDC, MELK

Column: 12859_2021_4358_MOESM5_ESM.xlsx-Human_Protein_Kinase_List-Ensembl_ID
Caption: based on a broader mapping of human kinome composition performed recently [19]. We collected **5**  Additional file 5. Human protein kinase list
Genes (542): FAM20A, CAMK2A, ITK, FAM20C, MAP3K7, ACVR2A, MARK3, CDK8, TAOK3, IRAK4, STRADB, GRK6, HIPK1, PTK6, HIPK2, CSNK2A3, DAPK2, NEK3, OBSCN, CILK1, WEE2, YES1, MAST1, PSKH2, PLK3, CASK, EPHA10, MAPK13, CSNK1G3, FAM20B, DYRK1A, CAMK2G, FGR, DCLK1, CAMKV, PRKD2, PASK, PKN2, PRKD3, TYRO3, IP6K3, TSSK1B, LMTK1, CLK2, ROR2, PRKAA1, ALK, IRAK2, PIP5K1A, KSR1, MAP3K14, EPHA2, CAMK1, CLK4, MYLK2, PAN3, MAP3K4, INSR, GUCY2F, DDR1, PI4KA, PLK5, PIK3CD, STK31, EIF2AK3, EPHB3, PAK5, DYRK1B, PRKAA2, MYO3B, PLK1, SLK, CAMKK2, SRPK2, LIMK1, FLT4, MARK2, ULK4, POMK, MAPK12, MAP2K1, PTK2B, PRKG2, STK16, RYK, MAP4K2, NEK8, ULK2, MAP2K7, HCK, MAPKAPK3, CDC42BPA, LYN, MAP3K19, WEE1, SRC, CDK13, STK36, EPHA1, MAP4K1, ACVR1C, PIP4K2C, FGFR2, PBK, ROS1, TGFBR1, ADCK1, CSF1R, OXSR1, IKBKB, RET, NRBP2, NRK, NEK7, PAK2, PI4K2B, IKBKE, MARK4, MAPK1, GRK1, IPMK, MAPK7, TRPM7, NEK2, DAPK1, SRPK3, ERN2, MAP3K13, ACVR2B, UHMK1, SCYL3, CSNK1E, PI4K2A, DAPK3, TRIO, LTK, AKT1, RIPK3, DYRK2, STK17B, LATS1, MAP3K11, MAPKAPK2, GRK5, PRKCA, RPS6KA6, BMPR1B, PRKCQ, MUSK, SGK1, SBK1, CLK3, TXK, EPHA7, ACVR1B, RPS6KA4, ZAP70, MTOR, IP6K2, PIK3CG, CDKL3, NEK4, CDK19, STK32B, PIK3C3, STK39, MAP4K3, PEAK1, PSKH1, CDK18, RPS6KB1, FLT3, STK26, CHEK2, RSKR, ABL1, HIPK3, NIM1K, CSNK1G1, CDK17, PNCK, TAOK2, DDR2, TRIB2, CDC7, MYO3A, STK17A, PI4KB, DCLK2, TBK1, NTRK2, BUB1, TNNI3K, CSNK2A1, CSNK2A2, CDK3, FGFR3, MOK, RPS6KA1, CAMK1D, MELK, PDGFRB, CDK10, MAPK8, TRIB3, MAP3K9, EGFR, TTK, SELENOO, BMPR1A, PRKCE, FN3K, PKDCC, TLK2, PIP5K1B, KSR2, MST1R, CSNK1D, EPHB6, AKT2, TSSK6, MAPK3, CDK6, MAP3K3, TTN, AAK1, DSTYK, FES, MAP2K2, NTRK3, TEK, TTBK2, TRPM6, RIOK3, PRAG1, ATR, CDK16, TBCK, STK25, COQ8B, EEF2K, SCYL2, MAP4K5, DYRK3, EIF2AK4, PEAK3, TSSK2, HASPIN, PRKACB, PKN3, MARK1, TNK1, STKLD1, MAST3, DYRK4, SMG1, RPS6KB2, ACAD10, PIP5KL1, NTRK1, ITPKC, FGFR4, RIPK1, DMPK, CSNK1A1L, PDGFRA, MAP3K6, MATK, CAMK1G, EPHB1, PTK7, STK38L, NEK6, PIM2, LOC102724428, PRKDC, TSSK3, SRPK1, PRKCZ, KDR, PAK4, PIKFYVE, ERBB2, MYLK3, CDKL5, PDIK1L, PRKACG, PHKG1, CSNK1G2, GUCY2D, CDK11B, TLK1, STK10, STYK1, MAP3K1, CDC42BPB, TP53RK, MAPK14, IGF1R, MAP3K12, SIK2, CDK2, SNRK, CDK1, MAPK6, MAP2K4, PRKCG, FYN, MAP4K4, ITPKA, FGFR1, ROCK1, JAK3, EPHB2, ERBB3, SPEG, PKMYT1, ULK3, BRSK2, ILK, NRBP1, MAP3K15, ATM, MAP3K21, EPHA8, GAK, NLK, TIE1, PIK3R4, TAOK1, PLK2, RIOK2, LCK, BLK, SBK3, MAP2K3, LRRK1, ADCK2, WNK3, STK40, HYKK, CAMK4, NPR2, EPHA6, MAST2, STK32C, AXL, GRK4, LMTK2, TRRAP, FLT1, PHKG2, MET, EIF2AK1, SRMS, GUCY2C, TYK2, SBK2, EPHA4, CDK12, SGK3, NUAK2, STK24, PAK1, MINK1, CAMK2D, BMPR2, STK4, CDK4, PIP5K1C, GRK3, RNASEL, MAP3K5, TNK2, TESK1, ARAF, ANKK1, ITPKB, JAK1, IP6K1, CHEK1, CDK20, CDK7, MYLK4, RPS6KC1, NEK9, ROCK2, TEC, TSSK4, PIM1, BRAF, STK11, HUNK, NEK5, HIPK4, PIP4K2A, PIM3, MAP2K6, MAST4, NEK10, BRSK1, CDK5, NEK11, AURKA, RAF1, SGK2, KALRN, PRKG1, NUAK1, TNIK, TEX14, MAPK10, DCLK3, TESK2, PIK3C2A, ADCK5, GRK7, JAK2, PXK, MAPK11, COQ8A, CIT, MKNK2, MAPKAPK5, WNK2, PRKCD, RPS6KA3, BTK, ALPK3, RIPK4, ACAD11, PINK1, GRK2, MAP3K10, WNK1, BMX, EPHB4, STK38, ACVR1, MKNK1, CDKL2, EIF2AK2, MAP3K8, LIMK2, CHKB, ERN1, PRKCH, PRKD1, FER, CSNK1A1, MAPK15, ETNK1, STK32A, CHUK, IPPK, IRAK1, CDK11A, RPS6KL1, CDC42BPG, PIP4K2B, TGFBR2, ETNK2, ALPK2, PRP4K, BUB1B, LRRK2, CHKA, SYK, NEK1, INSRR, PLK4, PKN1, CLK1, AURKB, CDK9, STK35, MAK, FN3KRP, CAMKK1, MAP3K20, AURKC, SCYL1, MERTK, LMTK3, AMHR2, SIK3, PRKACA, VRK2, CSK, TTBK1, WNK4, KIT, PIK3CA, LATS2, ULK1, STK33, PAK3, EPHA5, GSK3A, CDKL4, MAP3K2, CAMK2B, VRK3, MAPK4, RPS6KA5, MOS, PRKCI, FRK, PRKCB, SIK1, BMP2K, PIK3C2B, TRIB1, CDK14, MLKL, VRK1, RIOK1, ACVRL1, ERBB4, ABL2, MAPK9, PIK3C2G, RIPK2, CDKL1, NPR1, AKT3, PIK3CB, MYLK, ALPK1, STK3, PRKX, CDK15, PTK2, RPS6KA2, ROR1, MAP2K5, PDPK1, EPHA3, STRADA, GSK3B, IRAK3, MASTL

Column: 12859_2021_4358_MOESM5_ESM.xlsx-Human_Protein_Kinase_List-Subfamily
Caption: based on a broader mapping of human kinome composition performed recently [19]. We collected **5**  Additional file 5. Human protein kinase list
Genes (72): MELK, MAP3K4, MAP2K4, PRKDC, MAP3K1, MOK, PASK, SIK1, RIOK1, MAPK3, MAP3K20, MASTL, BMP2K, MAPK8, PLK2, SRM, SNRK, ATP7A, CDK20, EIF2AK3, NIM1K, CDK9, CDK4, NEK6, TRRAP, NEK1, EIF2AK4, MAP2K3, SMG1, CHEK1, MAP2K5, MARK1, DAPK1, CDK2, SLK, KSR1, NEK9, EEF2K, CDK10, RIOK2, MAPKAPK5, CDK12, CIT, ATM, NEK11, EIF2AK2, MAK, CDK7, MSN, CDK5, SIK2, NEK4, ATR, MAP3K13, MAPK7, PLK4, LIMK1, NEK2, NEK10, NEK8, WEE1, MTOR, MAP2K1, MAP4K5, GAK, EIF2AK1, CDK8, HUNK, STK16, PLK1, MAP3K2, ILK

Column: 12859_2021_4358_MOESM2_ESM.xlsx-Fusion-Domain_1_s_Ortholog
Caption: domain fusion events. Although we identified 113 potential fusion events, we use TAOK1 and PIK3C**2**  Additional file 2. Fusion event
Genes (29): NLK, TXK, ADCK2, MAPK12, CDK7, PIKFYVE, PI4K2B, SRMS, ERN2, MAP4K5, BUB1B, MAP3K13, FN3KRP, PTK7, TSSK1B, TRRAP, PI4KA, SBK2, MAP3K7, SRPK3, GAK, CAMKK2, HUNK, IPMK, ACAD10, ACVRL1, MAP2K2, ULK2, TAOK1

Column: 12859_2021_4358_MOESM2_ESM.xlsx-Fusion-Domain_2_s_Ortholog
Caption: domain fusion events. Although we identified 113 potential fusion events, we use TAOK1 and PIK3C**2**  Additional file 2. Fusion event
Genes (28): PAK6, MARK1, MTOR, PI4KA, CDC7, MAPK11, STK24, MAPKAPK2, ERN1, MAPKAPK5, SBK3, CDK5, TSSK2, PIK3C2A, ACVR1B, FN3K, PHKG2, CAMKK2, CDKL1, FN3KRP, SRPK1, TEC, MAP3K7, PI4K2A, PTK6, DCLK2, PINK1, LATS1

Column: 12859_2021_4358_MOESM4_ESM.xlsx-NIAS-Gene; 12859_2021_4358_MOESM4_ESM.xlsx-AS_vs_NIAS-Gene
Caption: for one or more of their orthologs. This resulted in 16 thousand instances with 26**4**  Additional file 4. Novel inferred annotation
Genes (149): MARK4, CDK16, PIP5K1B, CDK14, LMTK2, MKNK2, CDK11A, RIOK3, RPS6KC1, TTBK2, WEE2, ALPK2, CSNK2A3, ADCK2, TLK1, ULK4, ALPK3, NEK4, NEK6, DYRK3, CDK18, STK31, TP53RK, NEK11, PHKG1, NEK3, STK32B, TSSK1B, MAP3K10, CAMKK1, CDKL3, CDK15, MAST4, NEK9, STK3, LRRK1, STK40, WNK2, CDK10, NEK7, MAST2, PAK6, CDK12, RSKR, SBK3, MARK1, TESK2, SBK2, HIPK1, POMK, EEF2K, CSNK1G1, CLK3, STK17A, CLK4, CILK1, PIP5K1C, PNCK, PIK3C2B, TSSK4, MARK3, CDKL1, LTK, CAMKV, NEK10, SRPK3, PAK3, MAP3K15, WNK3, CDKL2, PIP4K2C, PSKH2, STK32C, HIPK4, CSNK1G3, PKMYT1, CDC42BPB, RIOK2, MAPK15, STK33, ADCK5, ADCK1, NRBP2, LMTK3, TTBK1, MAP3K14, CAMK1G, SCYL3, TLK2, PIP5K1A, PIK3C2G, VRK3, SCYL2, PI4KA, TSSK3, PSKH1, COQ8A, NIM1K, CDK17, MAP3K21, DCLK3, STK17B, STK38L, NRK, PAN3, TESK1, DSTYK, CDK11B, TSSK2, TAOK1, DYRK4, PRP4K, COQ8B, STK32A, PAK5, BRSK2, CAMK1D, STKLD1, CDK19, ERN2, NEK5, CSNK1A1L, CDK20, CDKL4, MAST3, PRKACG, PDIK1L, TBCK, PKN3, CDC42BPA, TSSK6, RPS6KL1, NEK1, HIPK3, PHKG2, CDK13, CSNK1G2, PXK, VRK2, MAPK4, CDC42BPG, STK36, TAOK2, BRSK1, NUAK2, DYRK2, RIOK1, DYRK1B, PRKACB

Column: 12859_2021_4358_MOESM4_ESM.xlsx-NIA-Gene; 12859_2021_4358_MOESM4_ESM.xlsx-AS-Unnamed_0
Caption: for one or more of their orthologs. This resulted in 16 thousand instances with 26**4**  Additional file 4. Novel inferred annotation
Genes (69): CDK11B, CSNK1G1, SRPK3, TSSK3, RPS6KC1, RIOK1, CAMKK1, SBK2, NEK1, TSSK1B, BRSK1, TTBK2, VRK3, CSNK1G2, SCYL2, PIP4K2C, PHKG1, TAOK1, MARK3, TAOK2, NEK6, CAMKV, CLK3, PAN3, MARK4, ULK4, TSSK4, ADCK1, PRKACB, PKMYT1, VRK2, STK38L, PRP4K, CAMK1D, NEK7, POMK, ADCK5, NRK, CLK4, HIPK1, CSNK1G3, STK40, PAK5, HIPK3, STK3, LTK, CDKL1, ALPK3, NEK4, CDK19, PI4KA, PIP5K1C, PAK3, CDK12, MAP3K14, CDC42BPA, MAP3K21, TP53RK, LMTK2, PIK3C2G, TESK2, PIK3C2B, PIP5K1A, CAMK1G, PSKH1, ADCK2, STK31, MAPK15, DYRK2
